Paper: PMC9886283 (part 236 of 238)
Gene lists read by software from the paper's tables and supplementary files (Rummagene). Names were converted to human gene symbols, whatever the organism studied; row order is not kept.

Column: Table1.XLSX-target_module_dn_symbol-Unnamed_220
Caption: Click here for additional data file
Genes (2495): A4GALT AAGAB AAMDC AARS1 ABCA8 ABCD2 ABCD4 ABCE1 ABCF3 ABCG4 ABHD10 ABHD14A ABHD17A ABHD18 ABHD8 ABI1 ABR ACACA ACAN ACAT2 ACD ACE ACHE ACLY ACOT11 ACOX3 ACP6 ACTB ACTN3 ACTN4 ACTR1B ACTR6 ACTR8 ACVRL1 ACYP2 ADA2 ADAM11 ADAM23 ADAMTS2 ADAMTS6 ADAMTSL2 ADAP2 ADARB1 ADCY3 ADCY6 ADCY7 ADCY8 ADD1 ADGRA2 ADGRF5 ADGRG2 ADGRG6 ADH1C ADH5 ADI1 ADIPOR2 ADK ADM ADPRH ADTRP AEBP1 AEN AFDN AFG3L2 AFTPH AGO1 AGPAT2 AGPAT5 AGPS AGT AGTPBP1 AHI1 AIF1 AIMP2 AJAP1 AK2 AKAP1 AKAP10 AKAP3 AKAP5 AKAP6 AKR1B1 AKR1B10 AKR7A2 AKR7A3 ALCAM ALDH18A1 ALDH1A1 ALDH1A3 ALDH3A1 ALDH3B1 ALDH4A1 ALDH5A1 ALDH9A1 ALDOA ALDOC ALG3 AMD1 AMDHD2 AMIGO2 AMPD1 ANAPC13 ANAPC15 ANAPC5 ANGPTL4 ANKEF1 ANKMY1 ANKRA2 ANKRD12 ANKRD26 ANKRD36 ANKRD46 ANP32A ANPEP ANXA5 ANXA6 ANXA7 ANXA9 AOC3 AP2A2 AP2M1 AP2S1 AP3B2 AP4S1 APBB3 APIP APOBEC3G APOC1 APOO APRT APTX AQP5 AQP7 ARB2A ARC ARF1 ARF6 ARFGEF1 ARHGAP19 ARHGAP22 ARHGAP26 ARHGAP35 ARHGAP4 ARHGEF11 ARHGEF3 ARID3A ARID4A ARL4C ARL6IP1 ARL6IP4 ARL6IP5 ARMCX4 ARMCX5 ARMCX6 ARMH3 ARNT ARPC1B ARPC3 ARPC5L ARPP21 ARSB ARVCF ASCC3 ASF1B ASGR1 ASH1L ASH2L ASIC2 ASNSD1 ASPH ASPHD1 ASPN ASS1 ASXL2 ATAD2B ATAD3A ATF1 ATF3 ATF4 ATF6 ATG3 ATG5 ATMIN ATOX1 ATP11B ATP13A1 ATP1B3 ATP2A2 ATP2B1 ATP2C2 ATP5F1A ATP5F1B ATP5F1C ATP5IF1 ATP5MC1 ATP5MC3 ATP5MF ATP5MG ATP6AP2 ATP6V0A2 ATP6V0B ATP6V0E1 ATP6V0E2 ATP6V1D ATP6V1G1 ATP7A ATRN ATXN10 AURKAIP1 AUTS2 AVPR1A AXL AZGP1 B3GALT2 B4GALT4 B4GALT5 B4GAT1 BABAM1 BACE2 BAD BAG2 BAG3 BAG6 BANP BASP1 BATF3 BAZ1A BAZ1B BBS7 BCAS3 BCAT1 BCCIP BCKDK BCL11A BCL2L2 BCL7B BCL7C BCLAF1 BDH1 BEAN1 BECN1 BEST1 BHMT2 BID BIK BIRC5 BLMH BLTP2 BLVRA BMAL1 BMAL2 BMP5 BMS1 BNIP3L BOP1 BRCA1 BRD3 BRD8 BRWD1 BSDC1 BST2 BTBD1 BTBD3 BTBD8 BTN3A1 BTN3A2 BTN3A3 BUB1 BUB3 BUD23 BUD31 BZW1 C11orf24 C11orf58 C17orf75 C1GALT1 C1QA C1orf21 C21orf91 C2orf68 C5orf15 C8orf33 C9orf40 C9orf78 CA8 CAAP1 CAD CALB2 CALM3 CALML4 CALU CALY CAMK1G CAMKMT CAMLG CAP1 CAP2 CAPN10 CAPN11 CAPNS1 CAPZA2 CARD10 CARF CARM1 CARS1 CASC3 CASP10 CASP5 CASP9 CASS4 CAST CAV1 CAVIN2 CBFA2T2 CBFB CBLC CBX3 CBX5 CC2D1A CCDC102B CCDC15 CCDC47 CCDC57 CCDC88C CCDC90B CCL11 CCL4 CCL8 CCNB1IP1 CCND1 CCND3 CCNI CCR4 CCT3 CCT4 CCT6A CCT7 CCT8 CD164 CD1D CD2 CD22 CD27 CD320 CD36 CD3E CD3G CD4 CD44 CD59 CD81 CD84 CDC14A CDC27 CDC34 CDC37 CDC37L1 CDC42SE1 CDC5L CDCA4 CDCA8 CDH2 CDH5 CDH9 CDIP1 CDK1 CDK12 CDK17 CDK19 CDK2 CDK20 CDK2AP1 CDK2AP2 CDK3 CDK4 CDK5RAP1 CDK7 CDK8 CDKN1C CDKN2A CDKN2D CDKN3 CDR2L CDS2 CDT1 CEBPB CELF1 CELF2 CELF3 CENPB CENPM CENPU CEP162 CEP170 CEP295 CEP43 CEP83 CERS4 CES2 CETN3 CFAP410 CFAP44 CFAP46 CHAC1 CHD5 CHD9 CHEK2 CHERP CHMP3 CHORDC1 CHP1 CHPT1 CHRDL1 CHST1 CHST12 CIB2 CKAP5 CKLF CKS2 CLCN2 CLCN4 CLCN6 CLEC1A CLIC1 CLIC4 CLIC5 CLINT1 CLPB CLPP CLSTN2 CLTA CMC2 CMTM6 CNDP2 CNGA1 CNIH1 CNN3 CNNM2 CNNM3 CNOT9 CNPPD1 CNR2 CNTLN CNTN2 CNTRL COA1 COA3 COASY COBLL1 COG2 COG7 COIL COL15A1 COL1A2 COL3A1 COL4A3 COL4A4 COL4A5 COL5A2 COL8A1 COL8A2 COL9A1 COLGALT1 COLQ COMMD10 COMMD4 COMMD9 COPS7B COPZ2 CORIN CORO1A CORO1C CORO2A COTL1 COX15 COX16 COX17 COX4I1 COX5A COX6B1 COX6C COX7A1 COX7A2 COX8A COXFA4 CPA3 CPA4 CPLX2 CPOX CPSF6 CPT1A CREBBP CREG1 CREM CRIM1 CRIPT CRK CROCC CROT CRYAB CRYBG2 CSE1L CSNK2B CSRNP3 CTBS CTDNEP1 CTDSP2 CTF1 CTNNBIP1 CTPS1 CTSA CTSG CTSH CTSL CTSS CUEDC2 CUL1 CUTA CXADR CXCL1 CXCL10 CXCR4 CYB561 CYB5A CYC1 CYCS CYP1B1 CYP2C18 CYP2D6 CYP2R1 CYP3A4 DAAM2 DACH1 DAG1 DAGLA DAPK1 DAPK2 DARS2 DAZAP1 DAZAP2 DBF4B DCAF17 DCAF8 DCBLD2 DCHS1 DCLK1 DCLK2 DCN DCPS DCTD DCTN5 DCTN6 DCTPP1 DCXR DDAH1 DDHD2 DDX23 DDX31 DDX43 DDX46 DDX47 DECR1 DECR2 DENND1B DENND2A DENND2D DENND6B DEPDC5 DFFA DFFB DGCR2 DGKA DGKD DGKG DHDDS DHRS7B DHTKD1 DHX15 DIAPH2 DICER1 DIMT1 DIPK1A DKC1 DKK1 DLG3 DLG4 DLGAP1 DLGAP5 DMTN DNA2 DNAAF11 DNAAF5 DNAH17 DNAJA1 DNAJA3 DNAJB1 DNAJB4 DNAJB5 DNAJC28 DNM1 DNMBP DNMT3A DNPEP DNPH1 DOK1 DOK2 DOK3 DOK5 DONSON DRAP1 DRC3 DRICH1 DSC1 DSTN DSTYK DTNB DTX2 DTYMK DUOX2 DUS1L DUSP26 DUSP3 DUSP7 DUSP8 DXO DYM DYNLL1 DYNLRB1 DYRK1B DYRK4 DZANK1 E2F4 EBP ECH1 ECHS1 ECI2 ECPAS ECSIT ECT2 EDEM1 EDEM2 EDF1 EEF1A1 EEF1D EEF1E1 EFCAB14 EFCC1 EFHC1 EFHD1 EFR3A EFR3B EGFL7 EGLN1 EHD2 EHD4 EIF2AK1 EIF2B1 EIF2D EIF2S2 EIF3K EIF3L EIF3M EIF4A1 EIF4A3 EIF4B EIF4EBP1 EIF4G2 ELAPOR1 ELAVL1 ELAVL4 ELF1 ELK3 ELOA ELOVL2 ELOVL5 ELP5 EMC8 EMCN EMID1 EML1 EML3 EMX2 ENDOD1 ENDOG ENDOU ENO2 ENTR1 ENTREP1 ENTREP3 ENY2 EPS15L1 EPS8L1 ERBB3 ERC2 ERCC1 ERG28 ERH ERI3 ERLIN1 ERMAP ERN1 ERO1A ESM1 ESPL1 ETFA ETFB ETS1 ETV6 EWSR1 EXO1 EXOC2 EXOC7 EXOSC10 EXOSC9 EXPH5 EXT1 EXTL3 EZH1 F13A1 F2R FABP5 FADD FAM110B FAM13B FAM162A FAM216A FAM222B FAM3A FAM53B FANCA FANCI FARP1 FASN FASTK FAU FBL FBXL6 FBXL7 FBXO2 FBXO38 FBXO41 FBXO42 FBXO5 FBXO7 FBXW2 FCGR2A FCHO1 FCN3 FCRL2 FDFT1 FDPS FERRY3 FEZ2 FFAR3 FGD6 FGL2 FHL2 FILIP1L FKBP14 FKBP1B FKBP3 FKRP FLAD1 FLII FLNB FLOT2 FLRT3 FMO3 FNBP1L FOCAD FOLR1 FOSL1 FOXD2 FOXJ3 FOXM1 FOXO3 FRMPD1 FRS2 FTL FUCA1 FUS FUT2 FUT8 FXYD6 FXYD7 FZD4 G3BP2 G6PC3 GAA GAB1 GABARAPL2 GABPB1 GABRB1 GABRD GADD45A GAGE1 GAL GAL3ST4 GALK1 GALNS GALNT12 GALNT2 GALNT7 GAMT GAN GAPVD1 GART GATA4 GATA6 GBX2 GCC1 GCFC2 GCK GCKR GDAP1 GDF11 GDI2 GDPD3 GFOD2 GFRA2 GIMAP6 GINS2 GINS3 GINS4 GJA1 GJA5 GJC2 GLI3 GLOD4 GLRX3 GLS GLS2 GLT8D1 GLUD2 GNA11 GNA14 GNAI2 GNAL GNAO1 GNB1 GNB2 GNG13 GNG4 GNLY GNRH1 GOLGA1 GOLGA8H GOLM1 GOLPH3 GON4L GORASP2 GOT2 GPALPP1 GPATCH3 GPC1 GPI GPLD1 GPN1 GPR132 GPR137 GPR157 GPR162 GPR3 GPR37L1 GPR63 GPR85 GPR87 GPRASP3 GPSM2 GRB14 GREB1L GRIA4 GRIK1 GRIK4 GRIK5 GRIN1 GRK5 GRK6 GRN GRPEL1 GRTP1 GSDMB GSDMD GSS GTF2A2 GTF2B GTF2F1 GTF2H5 GTF3C1 GTF3C3 GTF3C5 GTPBP4 GUSB GYG1 GYS2 H1-0 H1-2 H2AC25 H2AC6 H2AX H2AZ1 H2BC12 HACD2 HADH HADHA HADHB HAPLN1 HAPLN2 HDAC1 HDAC2 HDAC5 HEATR6 HELLS HERC4 HGH1 HHEX HIC1 HIF3A HIGD1A HIPK3 HIRA HLA-C HLA-DQA1 HLTF HMCES HMG20A HMGB3 HMGCL HMGN4 HMOX1 HNRNPA2B1 HNRNPA3 HNRNPD HNRNPF HNRNPL HNRNPM HOXA1 HOXA6 HOXB6 HOXB7 HOXC13 HOXC6 HPGDS HPRT1 HPS1 HPSE2 HRH3 HRK HS6ST1 HSD17B12 HSD17B6 HSD17B8 HSDL2 HSF2 HSP90AA1 HSP90B1 HSPA1A HSPA4 HSPB1 HSPB3 HSPD1 HSPE1 HTATIP2 HTATSF1 HUWE1 HYAL2 HYAL4 IARS1 IBTK ICAM3 ICAM5 ICMT IDH1 IDH2 IDO1 IFIT5 IFITM2 IFITM3 IFRD2 IFT122 IFT140 IFT27 IFT57 IGBP1 IGF2R IGFBP6 IGSF6 IKBKB IKZF2 IKZF3 IKZF5 IL10RA IL11RA IL12RB2 IL18 IL18RAP IL1RN IL20RA IL24 ILK IMPDH1 IMPDH2 INA ING4 INHBA INHBB INKA2 INO80B INPP1 INPP4B INPP5A INPP5D INPPL1 IPO13 IPO7 IQSEC1 IQSEC2 IQSEC3 IRF5 IRF7 IRF9 IRS2 ISCA1 ISCU ISOC1 ISYNA1 ITGAL ITGB1BP1 ITGB5 ITM2C ITPK1 ITPR2 ITPR3 ITPRID2 JADE1 JAG2 JAK2 JMJD1C JPH2 JPT1 JUND JUP KAT2A KAT5 KAT6A KAT6B KAT7 KAT8 KATNBL1 KATNIP KBTBD4 KCNA1 KCNAB1 KCNB1 KCNC1 KCNC4 KCNIP2 KCNJ15 KCNJ3 KCNJ9 KCNK1 KCNK5 KCNMB2 KCNV1 KCTD2 KCTD5 KCTD7 KDELR1 KDELR2 KDM1A KDM3A KDM4D KDM5C KEAP1 KHDC4 KIAA0040 KIAA0319 KIAA0586 KIAA0930 KIAA1549L KIF14 KIF22 KIF2A KIF2C KIF4A KIF5B KIFBP KIN KLF12 KLF2 KLHDC8A KLHL27 KLRD1 KLRF1 KLRG1 KNL1 KNOP1 KPNA2 KRAS KREMEN2 KRT10 KRT23 KRT37 KRT6A KRT7 KRT75 KRT8 KXD1 LAGE3 LAIR1 LAMB1 LAMB4 LAMP1 LAMP2 LANCL1 LARS2 LASP1 LATS1 LBR LCAT LDB3 LDHB LGALS4 LGMN LHCGR LIG1 LIG4 LILRA5 LIMD2 LIMK1 LIMS1 LIN37 LIN7A LIPA LIPG LLGL1 LMAN1 LMF2 LMNA LMNB1 LNPEP LPAR3 LPCAT1 LPCAT3 LPGAT1 LRP10 LRP12 LRPAP1 LRPPRC LRRC20 LRRFIP1 LRRN2 LRRN3 LSM2 LSM3 LSM4 LSM5 LSM6 LSM7 LTA4H LTBP3 LUC7L2 LXN LY6H LY86 LYPLA1 LYPLA2 LYRM2 LYST MACF1 MACROH2A2 MAFB MAGED2 MAK MALT1 MAN2B2 MANBA MAOB MAP1LC3B MAP2 MAP2K1 MAP2K2 MAP2K3 MAP2K6 MAP3K6 MAP4 MAPK1IP1L MAPK3 MAPK6 MAPK7 MAPRE3 MARCKSL1 MARF1 MARK1 MAST2 MAST4 MAU2 MB MBNL1 MBNL3 MBOAT7 MBTD1 MC4R MCC MCM2 MCM3 MCM4 MCM5 MCM6 MCTP1 MCTP2 MDC1 MDH1 ME2 ME3 MEAF6 MED20 MED21 MED6 MED8 MED9 MEGF9 MELK MEPCE METAP1 METAP2 METTL5 METTL9 MEX3C MGA MGAT4C MGLL MGST2 MICAL1 MICAL3 MICU2 MID2 MIF MILR1 MINPP1 MIS12 MKI67 MKNK1 MKRN1 MKRN2 MLANA MLF2 MLH3 MLST8 MMACHC MMADHC MMD MMP2 MMP27 MMRN2 MOB1A MOB3B MOBP MOCOS MOCS1 MOCS2 MOG MOSPD1 MPC2 MPHOSPH8 MPHOSPH9 MPP1 MPRIP MRPL12 MRPL16 MRPL19 MRPL2 MRPL20 MRPL22 MRPL24 MRPL34 MRPL49 MRPL58 MRPS2 MRPS33 MRPS7 MRS2 MS4A2 MSH2 MSH3 MSH6 MSL1 MSMO1 MSN MSRA MT1E MT1F MTCH1 MTCH2 MTERF4 MTMR2 MTMR6 MTOR MTR MTREX MTSS1 MTUS1 MXRA7 MYBPC3 MYC MYCBP MYCBP2 MYCN MYH9 MYL12B MYL5 MYL6B MYO16 MYOM1 MYOZ3 MZB1 N4BP3 NAA35 NAA40 NAB1 NACA NACC2 NAGLU NALF1 NAP1L1 NAT9 NBEAL2 NBN NCAN NCAPD3 NCAPG2 NCF4 NCOA4 NCSTN NDC1 NDNF NDRG1 NDRG4 NDUFA5 NDUFA8 NDUFA9 NDUFAF1 NDUFB4 NDUFB5 NDUFC1 NDUFS2 NDUFS4 NDUFS8 NECAB3 NECTIN1 NEK2 NEK9 NELFB NELFCD NENF NEO1 NES NET1 NEUROD2 NF1 NFASC NFATC2IP NFE2L2 NFE2L3 NFKBIL1 NFU1 NFX1 NFYA NFYC NGDN NGFR NID1 NINJ2 NIP7 NIT1 NIT2 NKAPD1 NLGN3 NLRP3 NLRX1 NMD3 NME4 NME7 NMU NNMT NOC3L NOL11 NOL4 NOLC1 NOP53 NOP56 NOSIP NPC1 NPC2 NPEPL1 NPEPPS NPIPB3 NPM1 NPM3 NPRL2 NPRL3 NR2F2 NR2F6 NR3C1 NRBF2 NRGN NRIP2 NRTN NSD2 NSMCE4A NSUN5 NT5DC3 NT5M NTRK3 NUBPL NUCLEOLIN NUDCD3 NUP107 NUP133 NUP188 NUP37 NUP43 NUP62 NUP85 NUP88 NUP93 NUSAP1 NXPH3 NYNRIN OAS1 OASL ODF2 ODR4 OGDH OGFOD2 OLFML1 OLFML2A OMG ORC6 ORMDL2 OSBP OSBPL9 OVOL2 OXA1L OXSM OXSR1 P2RX5 P2RY10 P3H2 P4HB PABPC1 PACS1 PAF1 PAFAH1B3 PAICS PALM PAN2 PAPOLG PARVA PASK PATZ1 PAX8 PBK PBLD PBXIP1 PCBD1 PCBP2 PCBP3 PCDH12 PCDHA9 PCK2 PCM1 PCMT1 PCNA PCNX1 PCSK5 PDCD1LG2 PDE1C PDE5A PDE8A PDLIM4 PDS5A PDSS1 PDZD8 PEBP1 PEG10 PEG3 PELI1 PELI2 PEMT PENK PES1 PEX11B PEX26 PFAS PFDN2 PFDN5 PFKFB1 PFKFB2 PFKM PFKP PFN1 PGAM1 PGBD5 PGLS PGLYRP4 PGM1 PGRMC1 PHB1 PHC2 PHC3 PHF2 PHF20L1 PHF24 PHF7 PHF8 PHGDH PHLDA3 PHTF2 PHYHIP PI4K2A PIAS2 PICK1 PIGL PIGZ PIK3IP1 PIK3R1 PIN1 PIN4 PINK1 PIP4K2B PIP5K1C PITRM1 PJA1 PKP2 PLA2G15 PLA2G2A PLA2G4A PLA2G6 PLAAT1 PLAAT3 PLCD1 PLEC PLEKHA5 PLEKHA6 PLEKHB1 PLEKHB2 PLEKHG3 PLEKHG6 PLEKHH3 PLEKHM1 PLEKHO2 PLIN2 PLK1 PLOD2 PLP2 PLPP2 PLSCR3 PLSCR4 PLTP PLXND1 PMEPA1 PMF1 PMM2 PMP2 PMPCA PMPCB PMVK PNMA1 PNMA8A PNN PNO1 PNRC1 PODXL POGLUT2 POLA2 POLD1 POLD2 POLD3 POLDIP2 POLE2 POLR1C POLR1D POLR1F POLR2G POLR2I POLR2L POLR3D POLR3F POLR3G POLR3K PON3 POP4 PPA2 PPARA PPARD PPARGC1A PPAT PPFIA4 PPFIBP2 PPIA PPID PPIE PPIF PPM1A PPM1G PPOX PPP1CA PPP1CC PPP1R12A PPP1R14B PPP1R2 PPP1R26 PPP1R37 PPP1R3A PPP2CA PPP2R2A PPP2R2B PPP2R3A PPP3CA PPP5C PPT2 PRAMEF10 PRCP PRDM1 PRDX1 PRDX4 PREB PRELID3A PREPL PRICKLE3 PRKAA2 PRKAB2 PRKCB PRKCH PRKCSH PRKN PRLR PRMT1 PRMT3 PRMT5 PRMT7 PROM1 PROS1 PRPF39 PRPF4 PRPF40A PRPF8 PRPS1 PRPS2 PRR14 PRR5L PRR7 PRSS21 PRSS22 PSAT1 PSIP1 PSKH1 PSMA3 PSMA4 PSMA7 PSMB3 PSMB5 PSMB6 PSMB7 PSMC1 PSMD12 PSMD13 PSMD4 PSMD6 PSMD8 PSME1 PSME2 PSME3 PSMG1 PSORS1C2 PSRC1 PTBP1 PTDSS1 PTGDR PTMA PTN PTP4A2 PTPA PTPN2 PTPN4 PTPRD PTPRF PTPRG PTPRT PTPRU PTTG1 PUF60 PUM2 PURA PUS7 PWP1 PXDN PXMP2 PXN PYGB QDPR QPRT QTGAL R3HCC1L RAB11FIP1 RAB11FIP5 RAB13 RAB15 RAB1A RAB22A RAB40B RAB5A RAB6B RABGAP1L RACGAP1 RAD1 RAD51 RAD51B RALB RALBP1 RALYL RAMP2 RAN RAP1GDS1 RAPGEF3 RARG RASIP1 RASSF1 RASSF4 RASSF7 RB1 RB1CC1 RBBP8 RBM10 RBM23 RBM28 RBM34 RBM38 RBM42 RBM8A RBMX RBPJ RCBTB1 RCBTB2 RCC1L RCL1 RCN1 RCN2 RCOR1 RCOR3 RDH11 REC8 REEP2 REEP5 RELA RENBP RERGL RETREG3 REV1 RFC2 RFC3 RFC4 RFPL2 RFX3 RFX5 RFX7 RFXANK RGCC RGL2 RGS10 RGS16 RHBDD3 RHCE RHOBTB1 RHOBTB2 RHOT1 RIF1 RIMS2 RINT1 RIPK1 RMI1 RNASEH1 RNASEH2A RND3 RNF103 RNF115 RNF122 RNF128 RNF141 RNF187 RNF2 RNF216 RNF39 RNFT1 RNGTT RNH1 RNPS1 ROGDI RORC RPA1 RPA2 RPA4 RPAP1 RPAP2 RPH3AL RPIA RPL11 RPL12 RPL13 RPL14 RPL18 RPL19 RPL22 RPL23A RPL27A RPL30 RPL31 RPL32 RPL34 RPL36 RPL36AL RPL37 RPL37A RPL4 RPL41 RPL6 RPL7A RPL8 RPLP0 RPLP2 RPP30 RPP38 RPS12 RPS13 RPS14 RPS15A RPS17 RPS2 RPS20 RPS23 RPS24 RPS27 RPS27A RPS4X RPS4Y1 RPS6KA1 RPS6KA3 RPS7 RPS8 RPS9 RPSA RPUSD2 RRAGA RRAGC RRM2 RRP15 RRP1B RSAD1 RSF1 RSL1D1 RSRC2 RSU1 RTF2 RTN2 RTRAF RUSC2 RUSF1 RUVBL1 RUVBL2 RWDD1 RWDD2A RWDD2B S100A11 S100A13 S100A3 S100A4 S100A8 S100PBP S1PR5 SAC3D1 SACM1L SAE1 SAFB SAMD14 SAMD9 SAMM50 SAP30 SAP30BP SAR1B SARDH SART3 SAT1 SAV1 SCAMP1 SCAMP2 SCAMP5 SCARB1 SCARF1 SCCPDH SCFD1 SCN1B SCN3B SCN7A SCNN1D SCP2 SCRN1 SCRN3 SCYL2 SDAD1 SDCBP SDHB SDS SEC16A SEC23A SEC24B SEC61A1 SEC61B SEC61G SECISBP2L SECTM1 SEMA6B SEMA6C SENP7 SERBP1 SERPINA7 SERPINB1 SERPINB13 SERPINB6 SERPINB7 SERPINB9 SERPINF1 SET SETD3 SF3A1 SF3B3 SF3B4 SF3B5 SFI1 SFXN3 SGCA SGCB SGCG SGK2 SH2D2A SH3BGRL3 SH3GL1 SH3GLB1 SHANK2 SHB SHCBP1 SHQ1 SIGLEC8 SIGLEC9 SIKE1 SIM1 SINHCAF SIRT2 SIRT4 SIT1 SIVA1 SKIC2 SKIC8 SKP1 SKP2 SLAMF7 SLBP SLC12A6 SLC14A2 SLC15A3 SLC16A6 SLC17A5 SLC1A2 SLC1A3 SLC20A1 SLC22A3 SLC24A2 SLC25A10 SLC25A28 SLC25A3 SLC25A32 SLC25A37 SLC25A5 SLC26A6 SLC2A1 SLC2A10 SLC2A11 SLC2A3 SLC2A4RG SLC2A6 SLC30A9 SLC31A1 SLC35B1 SLC35E1 SLC35E2B SLC37A4 SLC38A1 SLC39A1 SLC39A4 SLC6A1 SLC6A13 SLC6A14 SLC6A8 SLC6A9 SLC7A1 SLC8A1 SLC8A2 SLCO1A2 SLCO2A1 SLCO3A1 SLCO4C1 SLFN12 SLIRP SLITRK2 SLITRK5 SLK SMAD1 SMAD2 SMARCA1 SMARCA4 SMARCC1 SMARCD2 SMARCE1 SMC1A SMC2 SMC3 SMG6 SMG8 SMG9 SMPDL3A SMUG1 SNAI1 SNAP29 SNAPC1 SNAPC5 SNRNP35 SNRNP40 SNRNP70 SNRPB2 SNRPD1 SNRPD2 SNRPE SNRPG SNTB2 SNUPN SNW1 SNX11 SNX13 SNX2 SNX5 SNX7 SOCS1 SORT1 SOX18 SP100 SPA17 SPAG5 SPATA20 SPATS2 SPATS2L SPDL1 SPIDR SPRY1 SPRYD7 SPTAN1 SPTBN1 SQSTM1 SRBD1 SRD5A1 SREBF1 SREBF2 SRGAP3 SRM SRP54 SRP72 SRP9 SRPK2 SRPK3 SRPX SRRM2 SRRT SRSF3 SRSF7 SSBP1 SSNA1 SSR1 SSR3 SSR4 SSRP1 ST13 ST18 ST3GAL2 ST6GALNAC2 ST7 STAMBP STAP1 STARD3 STARD5 STAT5A STIM1 STK24 STK25 STK38L STMN1 STON1 STRAP STRN4 STUB1 STX4 SUGCT SULF1 SUMO1 SUPT16H SUPT4H1 SUPT6H SUSD5 SUV39H1 SUZ12 SYDE1 SYNC SYNCRIP SYNDIG1 SYNGR1 SYNJ2BP SYNM SYPL1 SZT2 TAB2 TAC1 TACC3 TAGLN2 TAGLN3 TANC2 TASOR TASP1 TAX1BP3 TBC1D17 TBC1D22A TBC1D5 TBK1 TBKBP1 TBP TBR1 TBX19 TCEAL4 TCIM TCP1 TCP11L1 TDG TECR TEDC2 TENM3 TENT4A TEP1 TESC TESK1 TEX10 TEX264 TFAM TFAP2A TFCP2 TFDP1 TFE3 TFEC TFF3 TFPT TFRC TGFBI TGFBRAP1 THAP10 THBS3 THEMIS2 THNSL1 THNSL2 THOC7 THTPA THUMPD1 THUMPD2 TIAL1 TICAM1 TIMELESS TIMM13 TIMM23 TIMM8B TIMP4 TIPIN TJAP1 TKFC TLE4 TLK1 TM9SF2 TMBIM4 TMBIM6 TMCC1 TMCO1 TMCO6 TMED1 TMED10 TMEFF1 TMEM106C TMEM127 TMEM134 TMEM14A TMEM160 TMEM222 TMEM259 TMEM268 TMEM33 TMEM35A TMEM38B TMEM41B TMEM50A TMEM70 TMEM87A TMEM8B TMEM97 TMEM9B TMLHE TMOD2 TMSB10 TMX1 TNC TNFAIP2 TNFRSF10B TNFRSF11A TNFRSF21 TNFSF12 TNFSF8 TNK1 TNK2 TNKS TNNI2 TNNT1 TNS2 TOB2 TOMM34 TOP1 TOP2A TOP2B TOP3A TOP3B TP53 TP53BP2 TP53I11 TP53I3 TP63 TPD52L2 TPI1 TPM1 TPM4 TPP1 TPPP TPR TPRKB TPST1 TRABD TRADD TRAF2 TRAF3 TRAF4 TRAPPC10 TRAPPC3 TRDMT1 TREM1 TREM2 TREX2 TRIAP1 TRIB3 TRIM15 TRIM25 TRIM28 TRIM32 TRIM45 TRIM62 TRIP10 TRIP6 TRMT112 TRMT1L TROAP TRPC6 TRPM1 TRPM2 TRPV4 TSC22D2 TSEN34 TSG101 TSGA10 TSKS TSLIG2 TSLIG3A TSNAX TSPAN14 TSPAN8 TSPYL1 TSPYL4 TTBK2 TTC27 TTC38 TUBA8 TUBB6 TUBG1 TUFT1 TUT4 TXLNA TXN TXN2 TXNL4A TXNRD1 TYMS U2AF1 U2AF2 UAP1 UBA2 UBA52 UBA7 UBAP1 UBE2A UBE2B UBE2C UBE2E1 UBE2I UBE2L6 UBE2N UBE2Q1 UBE2S UBE2V2 UBE2Z UBL3 UBP1 UBR4 UBR5 UBXN2B UCHL3 UCK2 UCN UFM1 UFSP2 UGCG UGDH UGGT2 UIMC1 ULK1 UNC119B UNC13A UNC93A UNG UPF3A UPF3B UPP1 UQCR10 UQCRB UQCRC1 URB1 URM1 USO1 USP15 USP22 USP27X USP33 USP49 USP6NL USP7 UTP11 UTP14A UTP20 UTP3 UXT VAC14 VAMP1 VAMP5 VAPB VASH1 VAT1 VCL VCP VCPIP1 VEGFA VEGFB VHL VIM VLDLR VPS33A VPS37B VPS4B VPS54 VPS72 VRK1 VRK2 VSNL1 VTI1B VWA8 WASF2 WASHC5 WBP1L WBP4 WDR1 WDR12 WDR26 WDR33 WDR43 WDR59 WDR82 WIPF2 WNT5B WT1 WWC3 WWTR1 XPO1 XPO6 XRCC4 XYLT2 YARS1 YEATS4 YIPF3 YKT6 YLPM1 YME1L1 YTHDF2 YTHDF3 YWHAZ ZBED5 ZBP1 ZBTB1 ZBTB11 ZBTB22 ZBTB24 ZBTB43 ZC3H15 ZCCHC10 ZCCHC24 ZCCHC4 ZDHHC18 ZDHHC4 ZDHHC7 ZFAND1 ZFAND3 ZFP69B ZFR2 ZHX2 ZIC1 ZKSCAN4 ZMIZ1 ZMPSTE24 ZMYM1 ZMYM3 ZMYND8 ZNF10 ZNF112 ZNF117 ZNF124 ZNF132 ZNF142 ZNF154 ZNF165 ZNF174 ZNF212 ZNF215 ZNF217 ZNF219 ZNF22 ZNF222 ZNF224 ZNF248 ZNF268 ZNF273 ZNF276 ZNF3 ZNF32 ZNF334 ZNF35 ZNF365 ZNF391 ZNF395 ZNF408 ZNF415 ZNF423 ZNF442 ZNF460 ZNF484 ZNF506 ZNF510 ZNF544 ZNF593 ZNF623 ZNF654 ZNF668 ZNF688 ZNF75D ZNF79 ZNF804A ZNF83 ZNF93 ZSCAN9 ZWINT ZYX
